Source: Rummagene, which extracts columns of genes from supplementary tables. Genes are given as human symbols even where the study used another organism, and not in the table's order.

Genes (21): AGT, CATSPERZ, CTNNA3, CYP46A1, GPR139, KRR1, MITD1, NBPF3, NSD2, PRAMEF25, PRAMEF26, PRAMEF4, RNF111, SETD4, SH3YL1, SIX3, SLC4A11, SRP19, TIMP3, TRIM60, ZNF546
Column: JDI-13-617.nxml--Target_gene
Caption: TargetScan software (http://www.targetscan.org/vert_72/) and miRDB (http://mirdb.org/) software to predict the potential downstream genes of miR‐44**3**  Top 22 downstream target genes of miR‐4431 predicted using miRDB softwareSLC4A11MITD1PRAMEF26SIX3RNF111CATSPERZPRAMEF25NBPF3ZNF546PRAMEF4KRR1SETD4CYP46A1CTNNA3TRIM60GPR139NSD2SH3YL1SRP19AGTTIMP3PRKD1

Paper: PMC9017615
